Paper: PMC6630738
Source: Rummagene, which extracts columns of genes from supplementary tables. Genes are given as human symbols even where the study used another organism, and not in the table's order.

Column: molecules-24-02306.nxml--Comp
Caption: purposes, the relevant carbon chemical shifts of compounds 7b and 9 are listed in **Table 2**  Comparison of the relevant carbon chemical shifts (δ, in ppm) for the protonated compound 7b and the non-protonated compound 9C2C5C6C7C9C=O
Genes (5): C2, C5, C6, C7, C9
